Paper: PMC12583218
Gene lists read by software from the paper's tables and supplementary files (Rummagene). Names were converted to human gene symbols, whatever the organism studied; row order is not kept.

Column: fbinf-05-1649337.nxml-TABLE_6-Gene
Genes (10): ACHE, APOE, APP, BACE1, BDNF, CHRM1, GRIN2A, MAPT, NGF, PSEN1
